Source: Rummagene, which extracts columns of genes from supplementary tables. Genes are given as human symbols even where the study used another organism, and not in the table's order.

Genes (11): PIEZO1 ZNF366 TBCK TNFRSF9 SCN10A KLHL3 MAP3K11 TYR TNFAIP3 CHRNA6 GRM7
Column: NIHMS736994-supplement-2.docx-1-Gene

Paper: PMC4777523
